Gene lists read by software from the paper's tables and supplementary files (Rummagene). Names were converted to human gene symbols, whatever the organism studied; row order is not kept.

Genes (22): CCR10, CCR2, CCR4, CCR6, CCR7, CD14, CD163, CD19, CD27, CD38, CD4, CD69, CD8A, CRLF2, CXCR3, FCGR1A, IL7R, ITGAE, KLRD1, MRC1, NCAM1, SELL
Column: izy073_suppl_supplementary_materials.docx-1-Surfacemarker_anti_human
Caption: Labeling of human leucocytes was performed according to **Supplementary Table 2**  Click here for additional data file

Paper: PMC6176881
